Paper: PMC5295814
Source: Rummagene, which extracts columns of genes from supplementary tables. Genes are given as human symbols even where the study used another organism, and not in the table's order.

Column: elife-22784-fig1-data1.xlsx-8_weeks_PC-Asymmetrically_expressed_genes_in_the_spinal_cord_at_8_weeks_PC
Caption: asymmetrically expressed genes per developmental stage with corresponding fold change values are available in **Figure 1—source data 1**  Asymmetrically expressed genes per week.DOI: http://dx.doi.org/10.7554/eLife.22784.003
Genes (1600): ABCC1, ABHD14B, ABHD4, ABL1, ACD, ACIN1, ACO1, ACOT2, ACTL6A, ACTN1, ACTN4, ACTR5, ADAM15, ADAM9, ADAMTS12, ADCK5, ADCY3, ADCY9, ADGRA3, ADGRB1, ADIPOR2, ADISSP, ADRA1B, ADRM1, AEBP1, AEN, AFAP1L1, AFMID, AGER, AGRN, AHDC1, AK4, AKR1B1, AKT1S1, AKT2, ALDH1B1, ALDOA, ALG12, ALG3, ALYREF, AMIGO2, ANAPC11, ANAPC2, ANKDD1A, ANKRD13B, ANKRD40, ANKRD52, ANKS6, ANLN, ANP32B, ANTXR1, ANXA1, ANXA3, ANXA4, ANXA5, ANXA7, AOC2, AP2S1, APEH, APEX2, APOE, APOL2, APRT, ARAF, ARF6, ARFGAP1, ARHGAP1, ARHGAP39, ARHGDIA, ARHGDIB, ARHGEF17, ARHGEF40, ARMC7, ASAP1, ASB1, ASPSCR1, ASS1, ATAD2, ATAD3A, ATAD3B, ATF5, ATF7, ATG2A, ATIC, ATL3, ATP11A, ATP1A1, ATP5F1D, ATRIP, ATXN2L, AUP1, AURKA, AURKB, AVPI1, AXL, B2M, B3GALNT2, B4GALNT1, BAG2, BAIAP2, BAIAP2L2, BAK1, BANF1, BAX, BCAM, BCAP31, BCAT2, BCKDK, BCL2L1, BCL6, BCL7B, BCL9, BHLHE41, BIRC5, BLM, BLVRB, BMP1, BMS1, BOK, BOLA3, BRAT1, BRI3, BRICD5, BRIP1, BRPF1, BRPF3, BSG, BTG2, BTG3, BUB1, BUD23, BYSL, C11orf24, C11orf68, C18orf54, C19orf81, C1QL1, C1QTNF2, C1orf159, C1orf35, CABIN1, CACTIN, CAD, CALB2, CALML4, CALR, CALU, CANT1, CAPG, CAPN15, CAPN2, CAPN5, CAPNS1, CAPZB, CARD10, CARD19, CARM1, CASP6, CASP7, CASP8, CAV1, CAV2, CAVIN1, CBARP, CBFA2T2, CBFB, CBX2, CBX6, CCDC106, CCDC124, CCDC137, CCDC142, CCDC157, CCDC175, CCDC85B, CCDC86, CCDC9, CCDC97, CCHCR1, CCN2, CCN3, CCNB1, CCNB2, CCND1, CCND3, CCNE1, CCNF, CCNK, CCNL2, CD151, CD276, CD44, CD63, CD9, CDC20, CDC25A, CDC25B, CDC42EP2, CDC6, CDCA3, CDCA4, CDCA5, CDCA7L, CDCA8, CDK1, CDK10, CDK12, CDK16, CDK2, CDK2AP2, CDK9, CDKN3, CDR2L, CEACAM19, CELSR3, CENATAC, CENPH, CENPM, CENPN, CENPO, CENPS, CENPU, CENPX, CEP164, CEP170, CEP55, CEP72, CEP85, CERS2, CFAP92, CFL1, CHAMP1, CHD4, CHEK2, CHLSN, CHPF, CHRNA5, CHST12, CHST3, CHUK, CIB1, CIC, CIP2A, CITED2, CKAP2L, CKAP4, CKS1B, CKS2, CLASRP, CLCF1, CLEC11A, CLIC1, CLIP3, CLK2, CLPTM1, CLPTM1L, CLU, CLUH, CMIP, CMSS1, CMTM3, CNBP, CNKSR2, CNN2, CNNM3, CNOT12, CNOT3, COL12A1, COL16A1, COL1A1, COL1A2, COL3A1, COL4A2, COL5A1, COL6A1, COL6A2, COL9A2, COMMD4, COPS6, COPS7A, COQ8B, CORO1B, CORO2A, COTL1, CPPED1, CPSF1, CPSF7, CPT1B, CRABP2, CREBBP, CRELD2, CRTAP, CRTC1, CRTC2, CRTC3, CRYAB, CSNK2A2, CSRP1, CSTB, CTDP1, CTDSP2, CTDSPL, CTNNAL1, CTPS1, CTRL, CTSA, CTSC, CTSZ, CTU2, CTXN1, CUEDC1, CUL9, CX3CL1, CYB561D2, CYC1, CYP27B1, CYTH3, D2HGDH, DAG1, DAGLA, DAP, DAZAP1, DCAF15, DCAF4, DCBLD2, DCLRE1B, DCN, DCP1B, DCTD, DCTN1, DCTPP1, DDB2, DDX11, DDX27, DDX39A, DDX51, DDX54, DDX55, DENND4B, DEPDC1, DEPDC1B, DEPP1, DGKZ, DHRS2, DHRS4, DHRS4L2, DHX33, DHX38, DIAPH1, DIAPH3, DKC1, DLGAP4, DLGAP5, DLST, DMAC2, DMPK, DNAJB12, DNAJC4, DNASE1L1, DNM2, DNMBP, DNPEP, DNTTIP1, DOK1, DOT1L, DPAGT1, DPM2, DPM3, DRAP1, DRC4, DRG2, DSCC1, DSN1, DTYMK, DUS1L, DUS3L, DUSP1, DUSP2, DUSP7, DVL1, DYNC2I2, E2F1, E2F4, E2F7, ECE1, ECI1, ECM1, EDC4, EDEM1, EDN1, EEF1D, EEF2KMT, EFEMP1, EFEMP2, EFHD2, EFNA1, EFTUD2, EGFL7, EHBP1L1, EIF1, EIF2AK1, EIF2B4, EIF3B, EIF4EBP1, EIF5A, EIF5B, ELAVL1, ELFN1, ELFN2, ELK3, ELK4, ELOVL1, EMC10, EMC6, EMC9, EMD, EMP1, EMP2, ENDOV, ENO1, ENOSF1, ENTR1, EOGT, EP400, EPB41L2, EPHA4, EPHB4, EPHX1, EPN1, ERAL1, ERCC2, ERH, ERN1, ERO1A, ESCO2, ESRRA, ETHE1, ETS1, ETV4, EXOSC5, EXT1, EZR, FADD, FADS2, FADS3, FAH, FAM111A, FAM114A1, FAM120A, FAM120C, FAM241A, FAM50A, FANCA, FANCD2, FANCI, FANK1, FASN, FBF1, FBL, FBN2, FBRS, FBRSL1, FBXL14, FBXL5, FBXO46, FBXO5, FCF1, FHIP2B, FHL3, FIZ1, FKBP10, FKBP14, FKBP1A, FKBP2, FKBP4, FKBP5, FLII, FLNA, FLNB, FLNC, FMNL3, FN1, FOS, FOXF2, FOXJ2, FOXM1, FOXRED2, FRMD6, FRMD8, FSCN1, FST, FSTL3, FTSJ1, FTSJ3, FUCA2, FUS, FUT4, FXN, FZD1, FZD6, G6PC3, G6PD, GAA, GADD45A, GALE, GALK1, GALNT13, GALR3, GAMT, GAPDH, GARS1, GAS6, GATAD2A, GBA1, GCN1, GDPD5, GFER, GFPT2, GFUS, GGCX, GGT7, GIGYF1, GINS2, GINS3, GIT1, GJA9, GLIPR1, GMEB2, GMNN, GMPPA, GNA12, GNB2, GNG5, GNL2, GNL3L, GNPNAT1, GOLGA8A, GOLT1A, GPAA1, GPANK1, GPATCH4, GPC1, GPS1, GPS2, GPX3, GPX8, GRINA, GRK6, GRN, GSE1, GSS, GSTM4, GSTP1, GSTZ1, GTF3C2, GTF3C5, GTPBP2, GTPBP3, GUCD1, GUSB, GYS1, H1-10, H2BC12, HBEGF, HCFC1, HCFC1R1, HDAC1, HDAC7, HDGF, HEATR6, HEBP1, HECTD3, HEG1, HEXIM1, HFM1, HGS, HHAT, HIC2, HIF1AN, HINT2, HJURP, HK2, HLA-C, HLA-E, HM13, HMG20B, HMGA1, HMGA2, HMGB2, HMGXB3, HMGXB4, HMMR, HMOX1, HNRNPA2B1, HNRNPAB, HNRNPD, HNRNPF, HNRNPH3, HNRNPM, HPS1, HS1BP3, HSD17B10, HSF1, HSF4, HSP90AB1, HSPA5, HSPB1, HSPBP1, HSPG2, ID1, ID3, IER2, IER3, IFI6, IFITM3, IGF1R, IGFBP6, IKBIP, IKBKB, IL13RA1, IL17RA, IL17RC, ILF3, ILK, IMMP2L, IMP4, IMPDH2, INAFM1, INCENP, INO80E, INPPL1, INTS1, INTS11, INTS15, INTS4, IQGAP1, IQSEC2, IRAK1, IRF3, IRF9, IRGQ, IRS1, ISG15, ISG20L2, ITGA2, ITGA3, ITGA5, ITGA7, ITGB1, ITGB5, ITGBL1, ITIH5, ITPR3, ITPRIP, JDP2, JRK, JUN, JUND, KAT2A, KCNAB3, KCNG1, KCTD9, KDELR1, KDELR3, KDM6B, KHNYN, KHSRP, KIAA1217, KIAA2013, KIF14, KIF1C, KIF2C, KIF4A, KIF7, KIF9, KIFC2, KIRREL1, KLC2, KLF10, KLF9, KLHL13, KLHL17, KLHL21, KMT5C, KPNA2, KPNB1, KRI1, KRT10, KRT18, KXD1, LAGE3, LAMA1, LAMB1, LAMB3, LAMC1, LAPTM4A, LARP1, LARP6, LAS1L, LASP1, LAT, LATS2, LAYN, LDHA, LDLR, LEF1, LENG8, LGALS1, LGALS3, LGALS3BP, LIG1, LIMA1, LIMS1, LITAF, LMAN2, LMCD1, LMF2, LMNA, LMNB2, LNPK, LOXL1, LPCAT2, LPCAT3, LPCAT4, LRCH4, LRP10, LRR1, LRRC1, LRRC14, LRRC20, LRRC59, LRRC8A, LRWD1, LSM10, LSM12, LTB4R2, LTBP3, LY6E, LYAR, LZTR1, LZTS2, M6PR, MAD1L1, MAD2L1, MAF1, MAFF, MAFG, MAFK, MAGOH, MAGOHB, MANBAL, MAP1S, MAP2K3, MAP3K14, MAP4K2, MAP7D1, MAPK1IP1L, MAPK7, MAPKAPK3, MARK2, MARS1, MAST2, MAST4, MASTL, MBOAT7, MCAM, MCCC2, MCM10, MCM2, MCM3, MCM4, MCM5, MCM6, MCM7, MCM8, MCM9, MCU, MDK, MED10, MED14, MED16, MED25, MELK, MEN1, MEPCE, MET, METAP1D, METRNL, METTL17, MEX3D, MFAP2, MFGE8, MGAT4B, MGAT5B, MICALL1, MIDN, MIER2, MIF4GD, MINK1, MIS18A, MKI67, MKNK2, MLST8, MLXIP, MMS22L, MND1, MOB3A, MOGS, MON1B, MORC3, MOSPD3, MPG, MPST, MRC2, MRGBP, MRM2, MRNIP, MRPL10, MRPL11, MRPL2, MRPL24, MRPL37, MRPL4, MRPL41, MRPL51, MRPS12, MRPS15, MRPS2, MRTO4, MSH6, MSN, MSRB3, MT2A, MTFR1L, MTG2, MTHFD1, MTHFD1L, MTHFD2, MTMR14, MTX1, MVP, MXD3, MXRA8, MYBBP1A, MYBL2, MYC, MYH9, MYL12A, MYO1C, MYO9B, MZT2A, NAB2, NACC1, NAGA, NANS, NASP, NAT10, NAT9, NCAPG2, NCAPH2, NCLN, NCOR2, NDC80, NDOR1, NDRG1, NDST1, NDUFAF8, NDUFS6, NECTIN2, NEDD4, NEIL3, NEK2, NEK6, NELL2, NENF, NF2, NFATC2IP, NFIX, NFKB1, NFKBIA, NFKBIB, NHERF1, NHSL1, NID1, NINJ1, NIP7, NIPAL2, NLGN2, NME3, NME4, NOB1, NOC2L, NOC4L, NOCT, NOL6, NOMO1, NOP14, NOP16, NOP2, NOP53, NOP58, NOVA1, NPC2, NPDC1, NPFFR2, NPLOC4, NPM3, NPRL3, NQO1, NR1D2, NR2F2, NRBP2, NRM, NRSN2, NSUN2, NSUN5, NT5C, NT5DC2, NUBP1, NUCB1, NUCLEOLIN, NUDT1, NUDT5, NUF2, NUMB, NUP188, NUP214, NUP37, NUP85, NUSAP1, NXPH4, OGFOD2, OGFOD3, OGFR, OGFRL1, ORAI2, ORC6, ORMDL2, OSBP2, OSGEP, OTUD5, P2RX4, P3H1, P3H4, P4HB, P4HTM, PABIR2, PABPC4, PAICS, PALD1, PALM2AKAP2, PAPSS2, PARP3, PATL1, PAWR, PBK, PCBP1, PCGF1, PCID2, PCIF1, PCNA, PCNX3, PCOLCE, PCOLCE2, PCSK7, PDAP1, PDE3A, PDLIM2, PDLIM4, PDLIM7, PDPR, PELP1, PEMT, PER2, PES1, PEX14, PEX39, PFAS, PFN1, PGAP3, PHB1, PHETA2, PHF12, PHF13, PHF19, PHGDH, PHLDA3, PHRF1, PIAS3, PIGT, PIK3CD, PILRA, PIM1, PIM3, PIMREG, PIP4K2C, PIP5K1A, PIR, PITPNB, PKM, PLAT, PLEKHH2, PLEKHJ1, PLEKHM2, PLIN3, PLK3, PLK4, PLOD1, PLOD3, PLXNA3, PLXNB2, PLXND1, PMCH, PMEPA1, PMFBP1, PMPCA, PNKP, PNO1, PNP, PODXL, POFUT1, POFUT2, POGLUT3, POLD2, POLE2, POLE3, POLG, POLH, POLR1E, POLR2A, POLR2E, POLR2J, POLR2L, POLRMT, POM121, POP7, POU5F1, POU6F2, PPAN, PPARGC1A, PPDPF, PPIB, PPIC, PPIF, PPIH, PPM1D, PPM1F, PPP1R12C, PPP1R14B, PPP1R15A, PPP1R16A, PPP1R35, PPP1R9B, PPP4C, PRC1, PRDX1, PRDX6, PRELID1, PRELID3A, PRKACA, PRKCSH, PROCR, PRPF19, PRPF31, PRPF38B, PRR16, PRR7, PRXL2C, PSMA7, PSMC2, PSMC3, PSMC3IP, PSMC5, PSME2, PSMF1, PSMG2, PSMG3, PSRC1, PTBP1, PTMS, PTPN1, PTPN14, PTPN18, PTPN3, PTPRF, PTPRN, PTTG1, PURB, PUSL1, PXDC1, PXDN, PXN, PXYLP1, PYCR1, PYGL, QSOX2, QTRT2, RAB11B, RAB11FIP1, RAB13, RAB28, RAB32, RAB34, RAB7A, RABEP2, RABL2B, RAC1, RAD23A, RAD51AP1, RAD51C, RAD9A, RAI1, RALBP1, RANBP1, RANBP10, RANGAP1, RAP2B, RARA, RASGRF1, RASSF1, RASSF3, RASSF7, RBCK1, RBM19, RBM24, RBM25, RBM41, RBM42, RBMS2, RCC2, RCCD1, RDH10, RECQL4, RECQL5, RELA, RELT, RERG, REST, REXO1, RFC3, RFNG, RFT1, RFWD3, RGS19, RHBDL1, RHOA, RHOQ, RHPN2, RING1, RIOX2, RIPK1, RIPK2, RIPOR1, RNASE1, RNASEH2A, RNASEH2C, RNF123, RNF126, RNF44, RNH1, RNPEP, RNPS1, ROMO1, RPAP1, RPIA, RPL22L1, RPL28, RPL36AL, RPL8, RPLP1, RPN2, RPP25L, RPS15, RPS16, RPS19BP1, RPS2, RPS21, RPS6KA1, RPS6KA4, RPS6KB2, RPTOR, RPUSD1, RRBP1, RRM2, RRM2B, RRP1, RRP12, RRP7A, RRP9, RSAD1, RTKN2, RXRA, S100A10, S100A16, S100A6, SACK1D, SAFB, SAFB2, SAMD4A, SAMD4B, SAP130, SART1, SATB2, SAV1, SCAF1, SCAMP2, SCARA3, SCPEP1, SCRN2, SDC1, SDF2L1, SDF4, SDHAF3, SDHC, SDR39U1, SEC16A, SEC61B, SEH1L, SELENOM, SELENOO, SEMA3D, SEMA3F, SEMA7A, SEPHS2, SEPTIN9, SERPING1, SERPINH1, SERTAD1, SERTAD2, SERTAD3, SERTAD4, SESN2, SETD7, SF1, SF3A1, SF3A2, SF3B4, SFR1, SFSWAP, SFXN3, SGO1, SH2B3, SH3BP4, SH3GL1, SH3GLB2, SH3RF3, SHANK3, SHARPIN, SHC1, SHISA5, SHKBP1, SHMT1, SHMT2, SIDT2, SIGMAR1, SIK1, SIN3A, SIPA1, SIPA1L1, SIRAL2, SIRPA, SKA3, SKP2, SLC10A3, SLC12A7, SLC1A5, SLC20A1, SLC22A15, SLC25A10, SLC25A19, SLC25A22, SLC25A23, SLC25A37, SLC25A39, SLC25A5, SLC27A1, SLC29A1, SLC29A2, SLC2A8, SLC30A1, SLC33A2, SLC35A2, SLC35A4, SLC35C1, SLC35D2, SLC35F2, SLC35H1, SLC37A4, SLC38A10, SLC38A12, SLC38A7, SLC39A11, SLC39A13, SLC3A2, SLC41A1, SLC50A1, SLC5A6, SLC66A2, SLC6A17, SLC6A6, SLC6A8, SLC75A1, SLC7A1, SLC7A5, SLCO5A1, SLX4, SLX9, SMAD3, SMARCB1, SMARCD1, SMARCD2, SMC1A, SMC4, SMCR8, SMG9, SMIM10, SMPD2, SMPD4, SMTN, SMYD5, SNAI2, SNAP29, SNAPC4, SNF8, SNRNP70, SNRPA, SNRPA1, SNRPC, SNRPG, SNTA1, SNX1, SNX32, SNX8, SORD, SOWAHC, SOX12, SP1, SP100, SPARC, SPATA2, SPATA21, SPATA2L, SPATC1L, SPC25, SPEG, SPINDOC, SPR, SPRED2, SPRYD4, SPSB1, SPTBN5, SQSTM1, SRD5A3, SREBF1, SRF, SRM, SRP68, SRPRA, SRRD, SRRM1, SRRM2, SRSF2, SSH1, SSNA1, SSRP1, ST3GAL1, STAC, STARD3, STAU1, STIL, STK10, STK17A, STK35, STK4, STOML2, SUCLG2, SUN1, SUPT6H, SURF2, SURF4, SUSD6, SWAP70, SYMPK, SYNGAP1, SYNGR2, SYPL1, SYT12, SYT17, SYVN1, SZT2, TACC3, TACO1, TADA3, TAF1C, TAF3, TAF6, TAFAZZIN, TAGLN2, TARBP2, TARDBP, TASP1, TBC1D17, TBC1D25, TBCD, TBL1X, TBL3, TCF19, TCF3, TCOF1, TECR, TEDC2, TEF, TELO2, TENT4A, TFAP4, TFB2M, TFDP1, TFE3, TGFA, TGFBR2, TGFBRAP1, TGOLN2, THBS1, THOC6, THOP1, TIGAR, TIMCC, TIMELESS, TIMM17B, TIMM50, TIMP2, TK1, TKFC, TLCD3A, TLE2, TLE3, TLNRD1, TM4SF1, TM9SF1, TMED1, TMED9, TMEM120B, TMEM123, TMEM177, TMEM179B, TMEM184B, TMEM185B, TMEM201, TMEM243, TMEM39B, TMEM54, TMEM69, TMUB1, TMX1, TNFRSF10B, TNFRSF12A, TNFRSF1A, TNIP1, TNIP2, TNNT1, TNS1, TOE1, TOM1, TOMM34, TONSL, TOP2A, TOP3B, TOX2, TP53INP2, TPD52L2, TPP1, TPST2, TPX2, TRABD, TRAF5, TRAF7, TRAM2, TRAP1, TRAPPC14, TREH, TRIB3, TRIM11, TRIM21, TRIM35, TRIM47, TRIM8, TRIP10, TRIP13, TRMT112, TRMT2A, TRMT2B, TSEN54, TSKU, TSLIG3A, TSLIG3B, TSPAN17, TSPAN4, TSPO, TST, TTC31, TTC7A, TTLL12, TTYH3, TUBA1A, TUBB4B, TUBG1, TUFT1, TWNK, TXLNA, TXN2, TXNRD2, TYK2, TYMS, TYW3, U2AF1, UAP1, UBA1, UBALD2, UBAP2L, UBE2C, UBE2I, UBE2S, UBE2Z, UBIAD1, UBN1, UBTD1, UBXN11, UFD1, ULK1, UNC45A, UNC45B, UNC5B, UPF3A, UPP1, UQCC2, URB1, URGCP, USB1, USP21, USP42, UTP3, VAC14, VAMP8, VASP, VCL, VEGFA, VEGFC, VGF, VPS37B, VRK2, WASF2, WBP11, WDR1, WDR18, WDR24, WDR4, WDR5, WDR55, WDR81, WDR83OS, WFS1, WIPF1, WTIP, WWC2, WWP2, XAB2, XPC, XRCC3, YDJC, YIF1A, YRDC, YTHDF1, ZBTB1, ZC3H18, ZC3H4, ZDHHC18, ZDHHC5, ZFP36L1, ZFPL1, ZGPAT, ZMIZ2, ZNF142, ZNF185, ZNF219, ZNF276, ZNF335, ZNF367, ZNF384, ZNF404, ZNF444, ZNF496, ZNF579, ZNF592, ZNF598, ZNF687, ZNF696, ZNF787, ZNFX1, ZWINT, ZYX

Column: elife-22784-fig1-data1.xlsx-8_weeks_PC-Unnamed_1
Genes (1537): AATF, ABCC1, ABHD4, ABL1, ACADVL, ACD, ACO1, ACTL6A, ACTN1, ACTN4, ACTR5, ADAM15, ADAM9, ADAMTS12, ADCK5, ADCY3, ADGRA3, ADGRB1, ADIPOR2, ADRA1B, ADRM1, AEBP1, AFAP1L1, AFMID, AGER, AGRN, AHDC1, AK4, AKR1B1, AKT1S1, AKT2, ALDH1B1, ALDOA, ALG12, ALG3, ALYREF, AMIGO2, ANAPC11, ANAPC2, ANKDD1A, ANKRD11, ANKRD13B, ANKRD40, ANKRD52, ANKS6, ANLN, ANP32B, ANTXR1, ANXA1, ANXA2, ANXA3, ANXA5, ANXA7, AP2S1, AP5Z1, APEH, APEX2, APOL2, ARAF, ARF6, ARFGAP1, ARHGAP1, ARHGAP11A, ARHGAP11B, ARHGAP23, ARHGDIA, ARHGEF17, ARHGEF40, ARMC7, ASAP1, ASB1, ASPSCR1, ASS1, ATAD2, ATAD3A, ATAD3B, ATF5, ATF7, ATG2A, ATIC, ATL3, ATP11A, ATP1A1, ATP5F1D, ATXN2L, AUP1, AURKA, AURKB, AVPI1, AXL, B2M, B3GALNT2, B4GALNT1, BAG2, BAG6, BAIAP2, BAK1, BANF1, BAX, BCAM, BCAP31, BCAT2, BCKDK, BCL2L1, BCL6, BCL7B, BCL9, BHLHE41, BIRC5, BLM, BLVRB, BMP1, BMS1, BOK, BOLA3, BOP1, BRAT1, BRD2, BRI3, BRICD5, BRIP1, BRPF1, BRPF3, BSG, BTG2, BTG3, BUB1, BUD23, BYSL, C11orf24, C11orf68, C18orf54, C19orf81, C1QL1, C1orf159, C1orf35, CABIN1, CACTIN, CAD, CALB2, CALR, CALU, CANT1, CAPG, CAPN15, CAPN2, CAPN5, CAPNS1, CAPZB, CARD19, CARM1, CASP6, CASP7, CASP8, CAV1, CAV2, CAVIN1, CBARP, CBFA2T2, CBFB, CBX2, CBX6, CCDC124, CCDC137, CCDC142, CCDC157, CCDC175, CCDC85B, CCDC86, CCDC9, CCDC97, CCHCR1, CCN2, CCNB1, CCND1, CCND3, CCNE1, CCNF, CCNK, CCNL2, CD151, CD276, CD44, CD63, CD9, CDC20, CDC25A, CDC25B, CDC6, CDCA3, CDCA4, CDCA5, CDCA7L, CDCA8, CDK1, CDK10, CDK12, CDK16, CDK2, CDK2AP2, CDKN3, CDR2L, CENATAC, CENPH, CENPM, CENPN, CENPO, CENPU, CEP164, CEP170, CEP55, CEP72, CEP85, CERS2, CFL1, CHAMP1, CHD4, CHEK2, CHLSN, CHPF, CHRNA5, CHST3, CHUK, CIB1, CIC, CIP2A, CITED2, CKAP2L, CKAP4, CKS1B, CKS2, CLASRP, CLEC11A, CLIC1, CLIP3, CLPTM1, CLPTM1L, CLU, CLUH, CMIP, CMSS1, CMTM3, CNBP, CNKSR2, CNN2, CNOT12, CNOT3, COL12A1, COL16A1, COL1A1, COL1A2, COL3A1, COL4A2, COL5A1, COL6A1, COL6A2, COL9A2, COMMD4, COPS6, COPS7A, CORO2A, COTL1, CPPED1, CPSF7, CRABP2, CREBBP, CRELD2, CRTAP, CRTC1, CRTC3, CRYAB, CSNK2A2, CSRP1, CSTB, CTDP1, CTDSP2, CTDSPL, CTNNAL1, CTPS1, CTSA, CTSC, CTSZ, CTU2, CTXN1, CUEDC1, CUL9, CX3CL1, CYB561D2, CYC1, CYTH3, D2HGDH, DAG1, DAGLA, DAP, DAXX, DAZAP1, DCAF15, DCBLD2, DCLRE1B, DCN, DCP1B, DCTD, DCTPP1, DDB2, DDX11, DDX27, DDX39A, DDX51, DDX54, DDX55, DENND4B, DEPDC1, DEPDC1B, DEPP1, DGAT1, DGKZ, DHRS11, DHRS2, DHRS4, DHRS4L2, DHX33, DHX38, DIAPH1, DIAPH3, DKC1, DLGAP4, DLGAP5, DLST, DMAC2, DMPK, DNAJB12, DNASE1L1, DNM2, DNMBP, DNPEP, DNTTIP1, DOK1, DOT1L, DPAGT1, DPM2, DPM3, DRAP1, DRC4, DRG2, DSCC1, DSN1, DTYMK, DUS1L, DUS3L, DUSP1, DUSP14, DUSP2, DUSP7, DVL1, DXO, DYNC2I2, E2F1, E2F7, ECE1, ECI1, EDC4, EDEM1, EDN1, EEF2KMT, EFEMP1, EFEMP2, EFHD2, EFNA1, EFTUD2, EGFL7, EIF1, EIF2AK1, EIF2B4, EIF3B, EIF4EBP1, EIF5A, EIF5B, ELAVL1, ELFN1, ELK3, ELOVL1, EMC10, EMC6, EMC9, EMD, EMP1, EMP2, ENDOV, ENO1, ENOSF1, ENTR1, EOGT, EP400, EPB41L2, EPHA4, EPHB4, EPHX1, EPN1, ERAL1, ERCC2, ERH, ERN1, ERO1A, ESCO2, ESRRA, ETHE1, ETS1, ETV4, EXOSC5, EXT1, EZR, FADD, FADS2, FADS3, FAH, FAM114A1, FAM120A, FAM120C, FAM241A, FAM50A, FANCA, FANCD2, FANCI, FANK1, FASN, FBL, FBN2, FBRS, FBRSL1, FBXL14, FBXL5, FBXO46, FBXO5, FCF1, FHIP2B, FHL3, FIZ1, FKBP10, FKBP14, FKBP1A, FKBP2, FKBP4, FKBP5, FLII, FLNA, FLNB, FLNC, FMNL3, FN1, FOS, FOXF2, FOXJ2, FOXM1, FOXRED2, FRMD6, FRMD8, FSCN1, FST, FSTL3, FTSJ1, FTSJ3, FUCA2, FUS, FZD1, FZD6, G6PC3, G6PD, GAA, GADD45A, GALE, GALK1, GALNT13, GAPDH, GAS6, GATAD2A, GBA1, GCN1, GDPD5, GFER, GFPT2, GFUS, GGCX, GGT7, GIGYF1, GINS2, GINS3, GIT1, GLIPR1, GMEB2, GMNN, GMPPA, GNA12, GNB2, GNG5, GNL2, GNL3L, GNPNAT1, GPAA1, GPANK1, GPATCH4, GPC1, GPS1, GPX1, GPX3, GPX8, GRINA, GRK6, GRN, GSS, GSTM4, GSTP1, GSTT1, GSTZ1, GTF3C5, GTPBP2, GTPBP3, GUCD1, GUSB, GYS1, H1-10, H2AJ, H2BC12, H3C3, H4C3, HBEGF, HCFC1, HCFC1R1, HDAC1, HDAC7, HDGF, HEATR6, HEBP1, HECTD3, HEG1, HEXIM1, HFM1, HGS, HHAT, HIC2, HIF1AN, HINT2, HJURP, HK2, HLA-B, HLA-C, HLA-E, HM13, HMG20B, HMGA1, HMGA2, HMGXB3, HMGXB4, HMMR, HMOX1, HNRNPA2B1, HNRNPAB, HNRNPD, HNRNPF, HNRNPH3, HNRNPM, HSD17B10, HSF1, HSP90AB1, HSPA5, HSPB1, HSPBP1, HSPG2, ID1, ID3, IER2, IER3, IFI6, IFITM3, IGF1R, IGFBP6, IKBIP, IKBKB, IL13RA1, IL17RC, ILF3, ILK, IMMP2L, IMP4, INAFM1, INCENP, INO80E, INPPL1, INTS1, INTS11, INTS4, IQGAP1, IQSEC2, IRAK1, IRF3, IRGQ, IRS1, ISG15, ISG20L2, ITGA2, ITGA3, ITGA5, ITGA7, ITGB1, ITGB5, ITGBL1, ITIH5, ITPR3, ITPRIP, JDP2, JRK, JUN, JUND, KCNG1, KCTD9, KDELR1, KDELR3, KDM6B, KHNYN, KHSRP, KIAA1217, KIAA2013, KIF14, KIF1C, KIF2C, KIF4A, KIF7, KIF9, KIFC1, KIFC2, KIRREL1, KLC2, KLF10, KLF9, KLHL13, KLHL17, KLHL21, KMT5C, KPNA2, KPNB1, KRI1, KRT10, KRT18, KXD1, LAGE3, LAMA1, LAMB1, LAMB3, LAMC1, LAPTM4A, LARP1, LARP6, LAS1L, LASP1, LATS2, LAYN, LDHA, LDLR, LEF1, LENG8, LGALS1, LGALS3, LGALS3BP, LIG1, LIMA1, LIMS1, LITAF, LMAN2, LMCD1, LMF2, LMNA, LMNB2, LNPK, LOXL1, LPCAT3, LPCAT4, LRCH4, LRP10, LRR1, LRRC1, LRRC14, LRRC20, LRRC59, LRRC8A, LRWD1, LSM12, LTBP3, LY6E, LYAR, LYPLA2, LZTR1, LZTS2, M6PR, MAD1L1, MAD2L1, MAF1, MAFF, MAFK, MAGOH, MAGOHB, MAN2C1, MANBAL, MAP1S, MAP2K3, MAP3K14, MAP4K2, MAP7D1, MAPK1IP1L, MAPK7, MAPKAPK3, MARK2, MAST2, MAST4, MASTL, MBOAT7, MCAM, MCCC2, MCM10, MCM2, MCM3, MCM4, MCM5, MCM6, MCM7, MCM8, MCM9, MCU, MDC1, MDK, MED10, MED14, MED16, MED25, MELK, MEN1, MEPCE, MET, METAP1D, METRNL, METTL17, MEX3D, MFAP2, MFGE8, MGAT4B, MGAT5B, MICALL1, MIDN, MIER2, MIF4GD, MINK1, MIS18A, MKI67, MKNK2, MLST8, MLXIP, MMS22L, MND1, MOB3A, MOGS, MORC3, MOSPD3, MPG, MPST, MRC2, MRGBP, MRM2, MRPL10, MRPL11, MRPL2, MRPL24, MRPL37, MRPL4, MRPL41, MRPL51, MRPS12, MRPS15, MRPS2, MRTO4, MSH6, MSN, MSRB3, MT2A, MTFR1L, MTG2, MTHFD1, MTHFD1L, MTHFD2, MTMR14, MTX1, MVP, MXRA8, MYBBP1A, MYBL2, MYC, MYH9, MYO1C, MYO9B, MZT2A, NAB2, NACC1, NAGA, NANS, NASP, NAT10, NAT9, NCAPG2, NCAPH2, NCLN, NCOR2, NDC80, NDOR1, NDRG1, NDST1, NDUFA7, NDUFAF8, NDUFS6, NECTIN2, NEDD4, NEIL3, NEK2, NEK6, NELL2, NENF, NF2, NFATC2IP, NFIX, NFKB1, NFKBIA, NFKBIB, NHERF1, NHSL1, NHSL3, NID1, NINJ1, NIP7, NIPAL2, NLGN2, NME3, NOB1, NOC2L, NOC4L, NOCT, NOL6, NOMO2, NOP14, NOP16, NOP2, NOP53, NOP58, NOVA1, NPC2, NPDC1, NPFFR2, NPLOC4, NPM3, NPRL3, NQO1, NR1D2, NR2F2, NRSN2, NSUN2, NT5C, NT5DC2, NUBP1, NUCB1, NUCLEOLIN, NUDT1, NUDT5, NUF2, NUMB, NUP214, NUP37, NUP85, NUSAP1, NXPH4, OGFOD3, OGFR, OGFRL1, ORAI2, ORC6, ORMDL2, OSGEP, OTUD5, OTUD7B, P2RX4, P3H1, P3H4, P4HB, P4HTM, PABIR2, PABPC4, PAICS, PALD1, PAPSS2, PARP3, PATL1, PAWR, PBK, PCBP1, PCGF1, PCGF2, PCID2, PCIF1, PCNA, PCNX3, PCOLCE, PCOLCE2, PCSK7, PDAP1, PDE3A, PDLIM4, PDLIM7, PDPR, PDXP, PELP1, PEMT, PER2, PES1, PEX14, PEX39, PFAS, PFN1, PGAP3, PHB1, PHETA2, PHF12, PHF13, PHF19, PHGDH, PHLDA3, PHRF1, PI4KA, PIAS3, PIGW, PIK3CD, PIM1, PIM3, PIMREG, PIP4K2C, PIP5K1A, PIR, PITPNB, PKM, PLAT, PLEKHH2, PLEKHJ1, PLEKHM2, PLIN3, PLK3, PLK4, PLOD1, PLOD3, PLXNA3, PLXNB2, PLXND1, PMCH, PMEPA1, PMPCA, PNKP, PNO1, PNP, PODXL, POFUT1, POFUT2, POGLUT3, POLD2, POLE2, POLE3, POLG, POLG2, POLH, POLR1E, POLR2A, POLR2E, POLR2J, POLR2L, POLRMT, POM121, POP7, POU5F1, POU6F2, PPARGC1A, PPDPF, PPIB, PPIC, PPIF, PPM1D, PPM1F, PPP1R12C, PPP1R14B, PPP1R15A, PPP1R16A, PPP1R35, PPP1R9B, PPP4C, PRAG1, PRC1, PRDX1, PRDX6, PRELID1, PRICKLE4, PRKCSH, PROCR, PRPF19, PRPF31, PRPF38B, PRR7, PRRC2A, PRXL2C, PSMA7, PSMC2, PSMC3, PSMC3IP, PSMC5, PSME2, PSMG3, PSRC1, PTBP1, PTMS, PTPN1, PTPN14, PTPN18, PTPN3, PTPRF, PTPRN, PTTG1, PURB, PUSL1, PWP2, PXDC1, PXDN, PXMP2, PXN, PXYLP1, PYCR1, PYGL, QSOX2, QTRT2, RAB11B, RAB11FIP1, RAB13, RAB32, RAB34, RAB7A, RABEP2, RABL2B, RAC1, RAD23A, RAD51AP1, RAD51C, RAD9A, RAI1, RALBP1, RANBP1, RANBP10, RANGAP1, RAP2B, RARA, RASGRF1, RASSF1, RASSF3, RASSF7, RBCK1, RBM19, RBM24, RBM25, RBM38, RBM41, RBM42, RBMS2, RCC2, RCCD1, RDH10, RECQL4, RECQL5, RELA, RELT, RERG, REST, REXO1, RFC3, RFNG, RFT1, RFWD3, RGS19, RHOA, RHOQ, RHPN2, RING1, RIOX2, RIPK1, RIPK2, RIPOR1, RNASE1, RNASEH2A, RNASEH2C, RNF123, RNF126, RNF44, RNH1, RNPEP, RNPS1, ROMO1, RPAP1, RPIA, RPL22L1, RPL28, RPL36AL, RPL8, RPLP1, RPN2, RPP25L, RPS12, RPS15, RPS16, RPS19BP1, RPS2, RPS21, RPS26, RPS28, RPS6KA1, RPS6KA4, RPS6KB2, RPTOR, RPUSD1, RRBP1, RRM2, RRM2B, RRP1, RRP12, RRP7A, RRP9, RSAD1, RTKN2, RXRA, S100A10, S100A16, S100A6, SACK1D, SAFB, SAFB2, SAMD4A, SAMD4B, SAP130, SART1, SATB2, SAV1, SCAF1, SCAMP2, SCAMP4, SCARA3, SCPEP1, SCRN2, SDC1, SDF2L1, SDF4, SDHAF3, SDHC, SDR39U1, SEC16A, SEC61B, SEH1L, SELENOM, SELENOO, SEMA3D, SEMA3F, SEMA7A, SEPHS2, SERPING1, SERPINH1, SERTAD1, SERTAD2, SERTAD3, SERTAD4, SESN2, SF1, SF3A1, SF3A2, SF3B4, SFR1, SFSWAP, SFXN3, SGO1, SH2B3, SH3BP4, SH3GL1, SH3GLB2, SH3RF3, SHANK3, SHARPIN, SHC1, SHISA5, SHKBP1, SHMT1, SHMT2, SIGMAR1, SIK1, SIN3A, SIPA1, SIPA1L1, SIRAL2, SIRPA, SKA3, SKP2, SLC10A3, SLC12A7, SLC1A5, SLC20A1, SLC22A15, SLC25A10, SLC25A19, SLC25A22, SLC25A37, SLC25A39, SLC25A5, SLC27A1, SLC29A1, SLC29A2, SLC2A8, SLC30A1, SLC33A2, SLC35A2, SLC35A4, SLC35C1, SLC35D2, SLC35F2, SLC35H1, SLC37A4, SLC38A10, SLC38A12, SLC38A7, SLC39A11, SLC39A13, SLC3A2, SLC41A1, SLC50A1, SLC5A6, SLC66A2, SLC6A17, SLC6A6, SLC6A8, SLC75A1, SLC7A1, SLC7A5, SLCO5A1, SLX4, SLX9, SMAD3, SMARCB1, SMARCD1, SMARCD2, SMC1A, SMC4, SMCR8, SMG9, SMIM10, SMPD2, SMPD4, SMTN, SMYD5, SNAI2, SNAP29, SNAPC4, SNF8, SNRNP70, SNRPA, SNRPA1, SNRPC, SNRPD2, SNRPG, SNTA1, SNX1, SNX32, SNX8, SORD, SOWAHC, SOX12, SP1, SP100, SPARC, SPATA2, SPATA21, SPATA2L, SPATC1L, SPC25, SPEG, SPINDOC, SPR, SPRED2, SPRYD4, SPSB1, SPTBN5, SQSTM1, SRD5A3, SREBF1, SRF, SRM, SRP68, SRPRA, SRRD, SRRM1, SRRM2, SRSF2, SSH1, SSNA1, SSRP1, ST3GAL1, STAC, STAU1, STIL, STK10, STK17A, STK35, STK4, STOML2, SUCLG2, SUMO3, SUN1, SUPT6H, SURF2, SURF4, SUSD6, SWAP70, SYMPK, SYNGAP1, SYNGR2, SYPL1, SYT12, SYT17, SYVN1, SZT2, TACC3, TADA3, TAF15, TAF1C, TAF3, TAF6, TAGLN2, TARBP2, TARDBP, TASP1, TBC1D17, TBC1D25, TBCD, TBL1X, TBL3, TCF19, TCF3, TCOF1, TECR, TEDC2, TEF, TELO2, TENT4A, TFAP4, TFB2M, TFDP1, TFE3, TGFA, TGFBR2, TGFBRAP1, TGOLN2, THBS1, THOC6, THOP1, TIGAR, TIMCC, TIMELESS, TIMM17B, TIMM50, TIMP2, TK1, TKFC, TLCD3A, TLE2, TLE3, TLNRD1, TM4SF1, TMA7, TMED1, TMED9, TMEM120B, TMEM123, TMEM177, TMEM179B, TMEM184B, TMEM185B, TMEM201, TMEM243, TMEM39B, TMEM54, TMEM69, TMUB1, TMX1, TNFRSF10B, TNFRSF12A, TNFRSF1A, TNIP1, TNIP2, TNNT1, TNS1, TOE1, TOM1, TOMM34, TOP2A, TOP3B, TOX2, TP53INP2, TPD52L2, TPP1, TPST2, TPX2, TRABD, TRAF5, TRAF7, TRAM2, TRAP1, TRAPPC14, TREH, TRIB3, TRIM11, TRIM21, TRIM35, TRIM47, TRIM8, TRIP10, TRIP13, TRMT112, TRMT2A, TSEN54, TSKU, TSLIG3A, TSLIG3B, TSPAN17, TSPAN4, TSPO, TST, TTC31, TTC7A, TTLL12, TTYH3, TUBA1A, TUBB4B, TUBG1, TUFT1, TXLNA, TXN2, TXNRD2, TYK2, TYMS, TYW3, U2AF1, UAP1, UBA1, UBALD2, UBAP2L, UBE2C, UBE2I, UBE2S, UBE2Z, UBIAD1, UBN1, UBTD1, UBXN11, UFD1, UHRF1, ULK1, UNC45A, UNC45B, UNC5B, UPF3A, UPP1, UQCC2, URB1, URGCP, USB1, USP21, USP42, UTP3, VAC14, VAMP8, VARS2, VASP, VCL, VEGFA, VEGFC, VGF, VPS37B, VRK2, WASF2, WBP11, WDR18, WDR24, WDR4, WDR46, WDR5, WDR55, WDR81, WFS1, WIPF1, WTIP, WWC2, WWP2, XAB2, XPC, XRCC3, YDJC, YIF1A, YRDC, YTHDF1, ZBTB1, ZC3H18, ZC3H4, ZDHHC18, ZDHHC5, ZFP36L1, ZFPL1, ZGPAT, ZMIZ2, ZNF142, ZNF185, ZNF219, ZNF276, ZNF280B, ZNF335, ZNF367, ZNF384, ZNF444, ZNF496, ZNF579, ZNF592, ZNF598, ZNF687, ZNF696, ZNF787, ZNFX1, ZWINT, ZYX

Column: elife-22784-fig1-data1.xlsx-10_weeks_PC-Asymmetrically_expressed_genes_in_the_spinal_cord_at_10_weeks_PC
Genes (20): ADGRA3, ARHGAP22, EOGT, ETV1, EYA4, FOXP2, GCOM1, GLI3, IGSF9B, KCNG1, MYO1D, MZT2A, PIP5K1B, PYY, SLC27A6, SRPK2, TAF3, UTS2, ZNF396, ZNF710

Column: elife-22784-fig1-data1.xlsx-10_weeks_PC-Unnamed_1
Genes (19): ADGRA3, ARHGAP22, EOGT, ETV1, EYA4, FOXP2, GLI3, IGSF9B, KCNG1, MYO1D, MZT2A, PIP5K1B, POLR2M, PYY, SRPK2, TAF3, UTS2, ZNF396, ZNF710

Column: elife-22784-fig3-data2.xlsx-8_weeks_PC_targets-Asymmetrically_expressed_RNA_targets_of_asymmetrically_expressed_microRNAs_at_8_weeks_PC
Caption: KEGG pathways and differentially methylated CpG sites are available in Figure 3—source data 1, **Figure 3—source data 2**  Asymmetrically expressed RNA targets of asymmetrically expressed miRNAs per week.DOI: http://dx.doi.org/10.7554/eLife.22784.008
Genes (63): AK4, ANTXR1, ARHGEF40, BCL6, BLM, CDK12, CITED2, CMIP, COL12A1, DCBLD2, DPAGT1, DSCC1, ECE1, ERO1A, ETS1, FADS3, FLNB, FN1, FOS, FZD6, GDPD5, GIT1, GNA12, HIC2, HK2, HMGA1, IL13RA1, ITGA3, KPNB1, LRRC1, MAGOHB, MGAT4B, MOGS, NACC1, NECTIN2, NOVA1, NUDT5, OGFRL1, PAWR, PLXND1, PODXL, PPIC, PSMC5, PTPRF, RAB11FIP1, RANBP1, RASSF3, RPS6KA4, RRP7A, SDR39U1, SEMA3F, SLC25A23, SLC25A37, SLC30A1, SLCO5A1, SMAD3, SP1, SRRM1, STK4, SYPL1, TMEM185B, TST, ZWINT

Column: elife-22784-fig3-data2.xlsx-8_weeks_PC_targets-Unnamed_1
Genes (64): AK4, ANTXR1, ARHGAP11B, ARHGEF40, BCL6, BLM, CDK12, CITED2, CMIP, COL12A1, DCBLD2, DPAGT1, DSCC1, DUSP14, ECE1, ERO1A, ETS1, FADS3, FLNB, FN1, FOS, FZD6, GDPD5, GIT1, GNA12, HIC2, HK2, HMGA1, IL13RA1, ITGA3, KPNB1, LRRC1, MAGOHB, MGAT4B, MOGS, NACC1, NECTIN2, NOVA1, NUDT5, OGFRL1, PAWR, PLXND1, PODXL, PPIC, PSMC5, PTPRF, RAB11FIP1, RANBP1, RASSF3, RPS6KA4, RRP7A, SDR39U1, SEMA3F, SLC25A37, SLC30A1, SLCO5A1, SMAD3, SP1, SRRM1, STK4, SYPL1, TMEM185B, TST, ZWINT

Column: elife-22784-fig3-data2.xlsx-10_weeks_PC_targets-Asymmetrically_expressed_RNA_targets_of_asymmetrically_expressed_microRNAs_at_10_weeks_PC
Genes (6): ETV1, FOXP2, GCOM1, MYO1D, PIP5K1B, SRPK2

Column: elife-22784-fig3-data2.xlsx-10_weeks_PC_targets-Unnamed_1
Genes (6): ETV1, FOXP2, MYO1D, PIP5K1B, POLR2M, SRPK2
